Gene lists read by software from the paper's tables and supplementary files (Rummagene). Names were converted to human gene symbols, whatever the organism studied; row order is not kept.

Genes (7): MTSS1, CYLD, CABLES2, EVI5L, PARD3, CCNY, TSG101
Column: pone.0117857.s010.xlsx-Feuil1-Protein
Caption: the identified phosphosites for Kif23 and PARD3 were documented in large scale phospho-proteomics analysis (**S1 Table**)  List of NDR/LATS consensus phosphorylation sites studied.(XLSX)  Click here for additional data file

Paper: PMC4320110
